Paper: PMC4190009
Gene lists read by software from the paper's tables and supplementary files (Rummagene). Names were converted to human gene symbols, whatever the organism studied; row order is not kept.

Column: v1.xml-Table_3-Gene
Genes (5): ATP6V1B2, C10orf90, LZTS1, SLC8A1, TRPM3
